Paper: PMC10328226
Gene lists read by software from the paper's tables and supplementary files (Rummagene). Names were converted to human gene symbols, whatever the organism studied; row order is not kept.

Column: pone.0274479.pdf-4-Gene_id; pone.0274479.pdf-4-Gene_name
Genes (8): HAS2, TNFAIP6, CCL2, HBEGF, IL6, MMP12, AREG, IRAK2
